Source: Rummagene, which extracts columns of genes from supplementary tables. Genes are given as human symbols even where the study used another organism, and not in the table's order.

Genes (260): ABCF2, ACY3, ADAMTS18, ADGRG1, ADHFE1, AGTPBP1, AIP, AKAP12, ALX4, ALYREF, ANAPC4, ANKRD11, ANO2, ARMC3, ARV1, ASCC3, ASPH, B4GALT5, BPI, BRI3BP, C16orf96, C19orf12, CABP5, CALHM6, CAPRIN1, CCDC85A, CCDC85B, CD300A, CD46, CD93, CDCP2, CDH5, CDIN1, CEBPA, CHD1L, CHMP1A, CKM, CLTB, CNTNAP3B, CRACD, CSF2RB, CTSG, CTSL, CUL3, CYB5R5, DCTN1, DCUN1D2, DOHH, DVL3, EBF2, EID2B, EIF4G1, ELOF1, EMILIN2, ENOPH1, F3, FAM131C, FAM43A, FBXL19, FBXO40, FETUB, FGF20, FGFBP2, FN1, FUS, GABPB2, GBP4, GDF7, GOLGA6L10, GOSR2, GPATCH11, GPC2, GPIHBP1, GPR108, GPR141, GRB10, GRK6, GSTA1, H2AC20, H2AC25, H2AC4, H3C11, H3C3, H3C6, H3C8, H4C4, HBG2, HBM, HDAC9, HINT2, HLA-DQA1, HLA-DRB5, HOXB4, HOXC10, HRC, HSH2D, HUNK, IBSP, IDH3B, IKBKB, IL7R, IMPDH1, INSIG1, IPO9, IRF2, ITPKA, JAM2, KDM4E, KIF26A, KLHL20, KLRF1, KMT5C, KRT9, LDHA, LGALS3, LILRA1, LMO4, LRRD1, MAP7, MBD1, MCM3, MIOX, MPO, MPRIP, MR1, MRPL54, MSH2, MXRA7, NADSYN1, NCAN, NCOA3, NDUFB6, NEK9, NFXL1, NHLRC4, NICOL1, NID2, NINJ2, NKAPL, NLRP6, NPAP1, NRP1, NTS, OAS2, OCSTAMP, OLFM2, OPRPN, PAK4, PDE12, PDE4A, PDGFRL, PDK2, PDLIM5, PFDN5, PIEZO2, PKHD1L1, PLEKHG1, PLPBP, PML, PMM2, PNMA2, PNMT, PNPLA6, POLRMT, PPEF2, PPM1N, PPP1CA, PPP1R3G, PPP2R5C, PRAM1, PRKAA1, PROCA1, PRR12, PRXL2A, PSMB11, PSMD9, PTPN23, PTRH2, PTS, QSOX1, RAB18, RAB3IL1, RAB6B, RAD18, RASGEF1B, RBM10, RBM39, RCSD1, RFNG, RNF149, RPL34, RPS5, SDF2L1, SEMA3G, SENP1, SH2D1B, SHANK3, SHC1, SKIL, SLAMF1, SLC2A3, SLC39A13, SLC41A2, SLC43A2, SLCO4C1, SMTN, SOX18, SPACA6, SPC24, SPSB3, SSTR1, ST3GAL4, ST8SIA2, ST8SIA3, STAG2, STRN4, STYX, SYNDIG1L, TAOK2, TARS3, TBX15, TCP11L2, TEKT2, TIGIT, TIMELESS, TLR1, TMC1, TMCC1, TMEM151A, TMSB15A, TNFRSF13C, TOMM22, TOP1MT, TPRKB, TRADD, TRAPPC6A, TRIOBP, TRNT1, TSPYL5, TTBK1, TXK, UBE2G1, UBE2NL, UBXN10, UNC13C, UQCRB, VDR, VPS13C, VPS8, WDR87, YPEL4, ZCCHC12, ZFAND6, ZIC1, ZNF101, ZNF335, ZNF584, ZNF710, ZNRF2, ZSWIM3
Column: 41598_2019_45257_MOESM1_ESM.docx-3-gene
Caption: Supplementary Data 1

Genes (8): CD46, IL7R, LGALS3, MPO, NTS, PDE4A, TLR1, VDR
Column: 41598_2019_Article_45257.nxml--Gene
Caption: In total, 24**6**  Upstream gene regulators with predicted significantly altered activity in the asthmatic subjects (n = 4) compared to the control subjects (n = 5)SirolimusGFI1EIF4EMycophenolic acidStreptozocinSOX4SYVN1

Paper: PMC6586825
